Paper: PMC2913941
Source: Rummagene, which extracts columns of genes from supplementary tables. Genes are given as human symbols even where the study used another organism, and not in the table's order.

Column: 1750-1172-5-20.nxml--Major_gene_s
Caption: six subgroups based on the main organ(s) involvement and the established genotype-phenotype correlates (Table **1**)  Classification of Joubert syndrome and related disorders based on associated clinical featuresMutations in many genesAHI1NPHP1RPGRIP1LCEP290TMEM67TMEM216 (2 patients only)
Genes (6): AHI1 CEP290 NPHP1 RPGRIP1L TMEM216 TMEM67
